Paper: PMC12913833
Gene lists read by software from the paper's tables and supplementary files (Rummagene). Names were converted to human gene symbols, whatever the organism studied; row order is not kept.

Column: 12672_2026_4481_MOESM3_ESM.xlsx-Table_S1-Table_S1_Two-sample_MR_analysis_of_blood_eQTLs_associated_with_LUAD_P_0_05
Genes (849): A2M, AATF, ABCC6, ABHD12, ABHD14B, ABTB2, ACBD3, ACD, ACOT2, ACOT4, ACSM1, ACTN4, ACVR1B, ACVR2B, ACVRL1, ACY3, ADA, ADAMTS13, ADCK2, ADD1, ADISSP, ADK, ADTRP, AFF4, AGAP1, AGAP3, AGAP9, AIM2, AKR1C3, ALCAM, ALDH1B1, ALDH3A2, ALKBH1, AMDHD1, ANAPC15, ANGEL2, ANKMY1, ANKRD13C, ANKRD34B, ANKRD50, ANKRD6, ANKRD9, AP2M1, AP3M1, AP4E1, APBB2, APOL3, ARAP2, ARFGAP3, ARHGAP11A, ARHGAP33, ARHGEF18, ARHGEF39, ASAH1, ASL, ASTN2, ATL1, ATP5MC1, ATP5PO, ATP7B, ATP8B4, AUP1, AZI2, B3GNT5, B4GALNT4, B4GALT3, BACE2, BAX, BCAT2, BCL2L13, BCL9, BEGAIN, BICRAL, BLK, BORCS5, BRD2, C11orf21, C12orf43, C12orf57, C15orf40, C16orf54, C19orf12, C19orf38, C19orf44, C1QL3, C1orf115, C1orf226, CABLES2, CALCRL, CAMSAP1, CAPN10, CARS2, CASD1, CASP10, CASP5, CAV2, CBX1, CCDC127, CCDC146, CCDC157, CCDC163, CCDC167, CCDC7, CCDC86, CCDC92, CCND1, CCR4, CCSER2, CD14, CD1A, CD1B, CD300C, CD302, CD40, CD5, CD52, CDC23, CDC26, CDK5R1, CDK5RAP3, CDKL1, CDKN2AIP, CEBPA, CEBPG, CEP192, CERK, CERKL, CERS4, CFAP95, CFAP97, CHCHD7, CHMP3, CHMP6, CHP1, CHPF2, CHPT1, CHST15, CISD2, CKM, CLASP1, CLEC18A, CLEC1A, CLEC2B, CLEC4G, CLMB, CLN6, CMIP, CMKLR1, CNIH4, COG6, COL10A1, COL11A2, COL6A1, COLGALT1, COPRS, COPS3, COQ9, CORO6, COX4I1, COX6B1, CPEB2, CRAT, CREB5, CRK, CSE1L, CST7, CTBS, CTC1, CTDNEP1, CTDP1, CTH, CTPS1, CTSD, CTSH, CTU2, CYB5R2, CYBA, CYP4F3, CYP51A1, CYTH1, DAXX, DCAF16, DCPH1, DDB2, DDX17, DEGS1, DELE1, DENND1A, DENND4B, DFFA, DHRS7, DHX32, DHX58, DMXL2, DNAAF5, DNAI3, DNAJB13, DNAJC3, DNAJC8, DOCK7, DOCK9, DOK2, DVL3, DYNLT1, DYNLT5, EBAG9, ECH1, ECI2, EEF1A1, EFNA1, EIF2AK1, EIF3K, EIF4A3, EIF4E3, EIF4EBP2, EIF6, ELMO3, ELOVL4, ELP1, ELP5, ENG, ENPP2, ENTPD4, EP400, EPB41L2, EPHA1, EPM2A, EPM2AIP1, ERAL1, EREG, ESPN, ETV6, EVA1B, EXOC6, EXT2, EXTL2, F2R, FAAP24, FAIM, FAM151B, FAM167A, FAM222B, FAM241A, FAM3D, FBLN7, FBXL4, FBXO15, FBXO28, FBXO3, FCER1G, FCGR2C, FCGRT, FCRL3, FECH, FGD4, FHAD1, FHIP1B, FIRRM, FLT4, FMN1, FN3K, FNIP2, FOS, FOXO1, FRMD3, FSAF1, FSTL3, FUT8, FXYD2, GAB2, GALK2, GALNS, GASK1B, GATM, GBA2, GCDH, GINM1, GIT2, GMNN, GNGT2, GNPAT, GPATCH4, GPR137B, GPR155, GPR180, GPR27, GPR42, GPRC5C, GPSM2, GRAP2, GRK4, GSDME, GSTO1, GTF2F2, GTF3A, GTF3C3, GUF1, GYS1, HACD3, HADH, HAPLN3, HAT1, HBM, HBQ1, HEG1, HES6, HEY1, HIGD2A, HIVEP1, HLA-DMA, HLA-DRB1, HLA-DRB5, HMGN3, HNMT, HOXB2, HOXC4, HPS3, HSD17B11, HSD17B13, HSDL1, HSP90AA1, HSPA1B, HTR6, IBA57, IDH2, IDI1, IFI16, IFI30, IFIT1B, IGFBP7, IGLL5, IK, IL10, IL18, INIP, INO80E, INPP1, INPP5D, INSIG2, IQCB1, IRAK3, IRX3, ISOC1, ITGB2, ITLN1, ITPR1, IVD, JMJD4, KAT2B, KAT6A, KATNAL1, KATNBL1, KAZN, KCNAB2, KCNB1, KCNC3, KCNH3, KCNK17, KCTD21, KDM4C, KDM5B, KIAA2013, KIDINS220, KLF13, KLHDC7B, KLRD1, KPNA1, KRT18, KRT222, KRT79, KRTCAP3, KYAT3, L3HYPDH, LAMTOR1, LARGE2, LDLRAP1, LGSN, LHFPL2, LILRA3, LIMD2, LIN54, LIN7C, LITAF, LMAN1, LMF2, LONRF1, LOXL2, LRCOL1, LRFN2, LRPPRC, LRRC27, LRRC56, LRRC70, LRRC8C, LRRC8D, LRRK2, LRSAM1, LYAR, LYNX1, LYPD2, LYRM9, LYSMD1, M6PR, MACF1, MAN2B2, MAP3K2, MAP4K1, MAPK14, MAPK3, MAPK9, MARK4, MBTPS1, MCM8, MCOLN3, MDM2, MEAF6, MED23, MEGF9, MEPCE, METAP1, METRN, METTL26, METTL4, MEX3C, MFN2, MGAT1, MGME1, MICU3, MIF4GD, MIIP, MINK1, MLYCD, MMP11, MPHOSPH6, MROH6, MRPL39, MRPL55, MSRB2, MT1E, MT1F, MTOR, MTPAP, MTRF1L, MYBL1, MYCL, MYO9A, MYRF, NAA60, NACC2, NAXD, NBEAL2, NBPF1, NCOA2, NDRG3, NDRG4, NDST1, NDUFA3, NDUFS8, NEDD1, NEDD4, NEFH, NEK6, NEXN, NHERF1, NIBAN2, NINJ1, NLRC4, NLRC5, NLRP2, NLRP6, NME7, NOC3L, NOC4L, NOS1AP, NOS2, NPLOC4, NPRL3, NRG1, NSFL1C, NT5M, NTN5, NTSR1, NUDT6, NUFIP2, NUMB, NUP35, NUP43, OBSCN, OCEL1, OSBPL1A, OSBPL3, OSTF1, OXER1, OXSR1, P2RX1, PAAF1, PACSIN2, PAFAH1B2, PARM1, PATJ, PBX3, PCCA, PCGF3, PCMT1, PCSK6, PDE6D, PDK1, PDS5A, PDSS2, PDZD8, PELI1, PFKM, PGM2L1, PHF19, PHRF1, PICALM, PIGP, PIGS, PIM1, PIM3, PKD2L1, PLA2G4B, PLA2G7, PLB1, PLEKHA2, PLEKHH2, PLOD1, PLXNA2, PMP22, PNLDC1, POLR1F, POLR1G, POLR3B, POR, PPARG, PPIE, PPP1R17, PPP2R1A, PPP4R1, PPT1, PRC1, PRDM5, PRDX1, PRMT5, PRPF31, PRSS53, PRUNE2, PSMA4, PSMA6, PSMB8, PSMD5, PSMG1, PSTPIP2, PTK2, PTOV1, PTPA, PTPRO, PVALB, PXDC1, PYHIN1, PYROXD1, PZP, QRICH1, QRSL1, RAB14, RAB20, RAB5IF, RABEPK, RALGPS1, RAPGEF6, RASA3, RASD1, RASGRP3, RBIS, RBMXL1, RCCD1, REEP4, RETSAT, RFC4, RFTN1, RGP1, RHOU, RIC8A, RIN3, RINL, RMND1, RNASEH2B, RNF125, RNF126, RNF216, RNF24, RNF39, RNF4, RNF7, ROBO1, RPL13, RPL17, RPL28, RPN1, RPS10, RPS6KA1, RRAGD, RRP36, RSRP1, RTL10, RTN1, RUNDC1, RUNX2, RUVBL2, S100A10, S1PR4, SAAL1, SAP18, SARS2, SAXO2, SCARB1, SCFD1, SCGB3A1, SCO1, SDF4, SDK2, SEC14L3, SECISBP2L, SELENOS, SEMA3C, SEMA6A, SENP6, SERINC2, SETBP1, SFMBT2, SFXN3, SH3GLB2, SHARPIN, SHISAL2A, SHLD2, SIGLEC10, SIMC1, SIPA1L2, SIRAL2, SIRT3, SIRT5, SLAMF7, SLBP, SLC13A4, SLC15A4, SLC16A6, SLC17A9, SLC22A17, SLC23A3, SLC24A4, SLC25A11, SLC25A45, SLC27A5, SLC2A11, SLC2A3, SLC35B4, SLC35C1, SLC35D1, SLC46A2, SLC4A8, SLC5A3, SLC60A1, SLC67A1, SMAD4, SMAGP, SMARCD3, SMN2, SMYD3, SNRNP48, SNTB2, SNX5, SOCS6, SON, SOX8, SP110, SPAG17, SPAG9, SPDL1, SPDYE1, SPIDR, SPIRE2, SPON2, SPTLC1, SRGN, SRRD, SSH2, SSTR3, ST3GAL6, STAM, STAMBPL1, STARD10, STEAP1B, STK38, STOX1, STX16, STXBP2, STYK1, SUCLA2, SUCLG2, SUPT3H, SYCE1L, SYMPK, SYTL1, SYTL3, TACC3, TADA2A, TAF1B, TAF1C, TAGLN, TANK, TAS2R20, TBC1D22A, TC2N, TCN1, TDRD7, TDRD9, TDRKH, TEK, TEKTIP1, TENM4, TEX101, TFF3, TFG, TGDS, TGM2, THAP6, THBS1, THUMPD2, TIGD6, TM7SF3, TM9SF4, TMED1, TMEM129, TMEM171, TMEM184B, TMEM185B, TMEM216, TMEM230, TMEM273, TMEM63C, TMEM68, TMEM80, TNK2, TNPO3, TOGARAM2, TOMM40L, TOP3B, TPCN2, TPST2, TRADD, TRAPPC8, TRIM22, TRIM4, TRIM5, TRIM66, TRMO, TRPC4AP, TRPC6, TSEN15, TSHZ2, TSHZ3, TSPAN15, TTC19, TTC24, TTC5, TUB, TUBB4A, TUBE1, TUBGCP3, TYMP, U2AF2, UBA52, UBA7, UBAC1, UBE2F, UBE2K, UBE2L3, UBE2Z, UBR1, UBR7, UCKL1, UCP2, UPK3B, UQCC1, UQCC2, URB1, UROS, USP1, USP12, USP13, USP46, USP49, USP6NL, UTP23, UVRAG, VAC14, VAMP2, VAPA, VAT1, VENTX, VPREB1, VPS26B, VPS36, VRK3, VSIG2, WAC, WDFY4, WDPCP, WDR35, WDR4, WDR41, WDR55, WSB1, XKR6, XPC, XRCC3, XRN2, XRRA1, XYLB, YDJC, YJU2, YPEL1, YPEL3, ZAP70, ZBTB49, ZCRB1, ZCWPW1, ZDHHC6, ZFP30, ZKSCAN1, ZMYM1, ZMYM6, ZNF181, ZNF223, ZNF24, ZNF248, ZNF268, ZNF431, ZNF480, ZNF493, ZNF565, ZNF607, ZNF654, ZNF669, ZNF721, ZNF804A, ZNF879, ZNG1A, ZXDC
